Paper: PMC12579198
Source: Rummagene, which extracts columns of genes from supplementary tables. Genes are given as human symbols even where the study used another organism, and not in the table's order.

Column: sj-xlsx-3-alr-10.1177_25424823251391704.xlsx-S6-Synaptic_Protein
Genes (5): DLG4, GAP43, SNAP25, SYP, TCL1B
